Paper: PMC10675553
Source: Rummagene, which extracts columns of genes from supplementary tables. Genes are given as human symbols even where the study used another organism, and not in the table's order.

Column: viruses-15-02206.nxml--Genes
Caption: were customized from Integrated DNA Technologies, Coralville, IA, USA, as mentioned previously (referred in **Table 1**)  Genes with forward and reverse primer sequenceβ actinNF-κBIRF3IFN-αIFN-βTNF-αIL-6IL-1βTLR2TLR4TLR3TLR7TLR8TLR9IFITM1IFITM3IFI16APOBEC-3GBST-2
Genes (12): IFITM1, TLR7, TLR2, TLR8, IRF3, TLR9, TLR4, IFI16, IFITM3, TLR3, BST2, IL6
